Paper: PMC9271908
Source: Rummagene, which extracts columns of genes from supplementary tables. Genes are given as human symbols even where the study used another organism, and not in the table's order.

Column: ijgm-15-6055.nxml--Gene; ijgm-15-6055.nxml--Characteristics
Caption: Multivariate regression analysis showed that S100A11 was an independent prognostic factor for sepsis survival (**Table 4**)  Univariate and Multiple Regressive Analysis of Death for SepsisHazard Ratio (95% CI)SexFemaleMaleAPACHE II scoreNeutrophil proportionIL1R2LTB4RS100A11S100A12SORT1RASGRP1CD3GCD40LGCD8APPP3CC
Genes (10): CD8A, CD3G, SORT1, S100A11, CD40LG, IL1R2, RASGRP1, PPP3CC, S100A12, LTB4R
